Paper: PMC5042406 (part 1 of 5)
Source: Rummagene, which extracts columns of genes from supplementary tables. Genes are given as human symbols even where the study used another organism, and not in the table's order.

Column: pone.0163318.s003.xlsx-Day_2_DEX_DEGs_Complete_List-DAY_2_Up-regulated_Gene_List_-_DEX
Caption: S1–**S3**  Differentially expressed genes on day 2 and day 4 following treatment with DEX.Data is sorted based on Fold Change (FC). False Discovery Rate (FDR)<0.05, -1.5 < Fold-Change >1.5.(XLSX)  Click here for additional data file
Genes (2228): AACS, AADAC, AARS1, AASS, ABAT, ABCA10, ABCA7, ABCA8, ABCA9, ABCC2, ABCC9, ABCD2, ABHD8, ABL1, ABLIM2, ABLIM3, ABTB3, ACACB, ACADS, ACAN, ACAT2, ACE2, ACER2, ACER3, ACKR2, ACKR3, ACKR4, ACOT1, ACOT2, ACOT4, ACRBP, ACSF2, ACSL1, ACSL5, ACSM5, ACSS1, ACSS2, ACSS3, ACTB, ACTC1, ACTG2, ACTN3, ACVR2B, ACVRL1, ADAM12, ADAM22, ADAM23, ADAMTS1, ADAMTS10, ADAMTS14, ADAMTS2, ADAMTS4, ADAMTS5, ADAMTS6, ADAMTS9, ADAP1, ADAT2, ADCK2, ADCY2, ADCY4, ADCY7, ADGRB2, ADGRD1, ADGRF5, ADGRG1, ADGRG6, ADGRL1, ADH1A, ADH1B, ADHFE1, ADI1, ADIPOQ, ADIRF, ADM2, ADORA1, ADORA2B, ADRA1B, ADRA2A, ADRA2B, ADRA2C, AFAP1, AFAP1L1, AFF2, AGFG2, AGT, AGTR1, AHR, AIFM1, AIFM3, AJUBA, AK4, AK5, AKAP1, AKR1B1, AKR1C1, AKR1C2, AKR1C3, ALDH16A1, ALDH1A1, ALDH1A2, ALDH1L1, ALDH1L2, ALDH3B1, ALDH4A1, ALDH6A1, ALDH8A1, ALG6, ALKBH8, ALPL, AMIGO2, AMOT, AMPH, AMZ1, ANGPT1, ANGPT2, ANGPT4, ANGPTL1, ANGPTL2, ANGPTL4, ANK2, ANKEF1, ANKFN1, ANKRD11, ANKRD29, ANKRD33B, ANKRD34A, ANKRD35, ANKRD37, ANKRD9, ANKZF1, ANLN, ANO4, ANO7, ANOS1, ANPEP, ANTXR2, ANXA3, ANXA6, AOC2, AOC3, AP3B2, APBA2, APCDD1, APCDD1L, APLN, APLP1, APOB, APOBEC3D, APOD, APOE, APOL2, APOL3, APPL2, AQP1, AQP3, AQP7, AR, ARAP3, ARHGAP10, ARHGAP18, ARHGAP20, ARHGAP26, ARHGAP28, ARHGAP32, ARHGAP33, ARHGAP4, ARHGAP6, ARHGDIB, ARHGEF2, ARHGEF26, ARHGEF3, ARHGEF9, ARID5A, ARK2C, ARL4C, ARL5B, ARL6IP5, ARMC8, ARRB1, ARRDC3, ARSI, ARSL, ASAH2B, ASB1, ASF1B, ASNS, ASPA, ASPHD1, ASPHD2, ASPM, ASS1, ATF4, ATF5, ATG4A, ATG9B, ATP23, ATP2A3, ATP6V1B2, ATP6V1E2, ATP7A, ATP8B1, ATP8B4, ATP9A, ATXN1, ATXN7L2, AURKA, AURKB, AVPI1, AXL, AZIN2, B4GALNT4, B4GALT1, BACH1, BACH2, BAG2, BCAT1, BCAT2, BCHE, BCL2, BCL2L1, BCL3, BCL6, BCL7A, BDH1, BDKRB1, BDKRB2, BDNF, BEND7, BEX3, BHLHE40, BICC1, BIN1, BIRC5, BLTP3A, BMF, BMP4, BMP6, BMPER, BNC2, BNIP3, BORA, BPIFB4, BRCA2, BRINP1, BRPF3, BRSK1, BTBD19, BTN3A2, BUB1, BUB1B, C10orf90, C12orf60, C12orf75, C14orf132, C17orf100, C17orf107, C17orf58, C18orf32, C19orf38, C1GALT1, C1GALT1C1, C1QTNF1, C1orf198, C1orf21, C1orf226, C2CD2, C4orf33, C5, C7, C8orf88, C9orf40, C9orf50, CA5B, CA9, CABLES2, CABYR, CACHD1, CACNA2D2, CACNB4, CADM4, CADPS, CALM1, CAMK1, CAMK4, CAMKK1, CAMKMT, CAMTA1, CAP2, CARD6, CARHSP1, CARS1, CAT, CAV1, CAV2, CAVIN2, CAVIN3, CAVIN4, CBARP, CBLN3, CBX2, CC2D2A, CCBE1, CCDC107, CCDC138, CCDC14, CCDC170, CCDC171, CCDC180, CCDC30, CCDC40, CCDC69, CCDC74A, CCDC74B, CCDC78, CCDC85A, CCDC85B, CCDC88A, CCL11, CCL2, CCL28, CCN4, CCN5, CCNA2, CCNB1, CCNB2, CCPG1, CCSAP, CD14, CD163, CD1D, CD302, CD34, CD36, CD55, CD70, CD82, CDC20, CDC42EP3, CDC42EP4, CDC45, CDCA7, CDCA8, CDH11, CDH2, CDH24, CDHR3, CDIN1, CDK1, CDK14, CDKN1A, CDKN1C, CDO1, CDT1, CDYL2, CEACAM19, CEBPG, CEND1, CENPE, CENPF, CENPW, CEP112, CEP55, CEP70, CERS6, CES1, CES4A, CFAP119, CFAP44, CFAP53, CFAP96, CFB, CFHR1, CFI, CFL2, CFLAR, CH25H, CHAC1, CHAC2, CHCHD10, CHCHD7, CHDH, CHI3L2, CHIC2, CHL1, CHML, CHN1, CHRD, CHRDL1, CHRDL2, CHST15, CHST2, CHST3, CHST7, CHSY1, CHSY3, CIART, CIB2, CIBAR2, CIDEC, CILP, CILP2, CIMAP1B, CIP2A, CISD3, CIT, CKAP2L, CKB, CLCF1, CLCN4, CLDN7, CLGN, CLIC3, CLIC6, CLIP1, CLK4, CLMB, CLMN, CLSTN2, CLSTN3, CLTCL1, CLYBL, CMKLR2, CMPK2, CNKSR2, CNR1, CNTFR, CNTN3, CNTNAP4, CNTRL, COBLL1, COL11A1, COL14A1, COL15A1, COL16A1, COL1A1, COL1A2, COL2A1, COL3A1, COL4A1, COL4A2, COL4A4, COL4A5, COL5A1, COL5A2, COL7A1, COL8A1, COLEC11, COLEC12, COLQ, COPS8, COQ3, CORIN, CORO1B, CORO1C, CORO2B, CORO6, COX19, COX7A1, COX7B, COXFA4L2, CPA4, CPAMD8, CPE, CPED1, CPM, CPNE7, CPXM1, CPXM2, CPZ, CRABP2, CRACD, CREB3L1, CREB5, CRELD1, CRY2, CRYAB, CRYL1, CS, CSAD, CSF1, CSPG4, CSRNP1, CSRP2, CSTA, CTSC, CTSK, CTTNBP2, CTTNBP2NL, CTXN1, CUL4B, CUTC, CX3CL1, CXCL12, CXCL16, CXCL6, CYB5A, CYFIP2, CYP19A1, CYP24A1, CYP7B1, CYSRT1, CYTH3, DAAM1, DAAM2, DAB2, DAB2IP, DACT1, DAPK1, DBI, DBP, DCAF11, DCAF12L2, DCBLD1, DCHS1, DCHS2, DCLK1, DCPS, DCUN1D3, DCXR, DDAH1, DDIAS, DDIT3, DDIT4, DDIT4L, DDX10, DENND1B, DENND3, DENND5B, DENND6B, DEPP1, DGAT2, DGCR6, DGKH, DGLUCY, DHCR24, DHRS12, DHRS13, DHTKD1, DHX32, DHX40, DIAPH1, DIAPH2, DIRAS3, DIXDC1, DKK1, DLAT, DLG3, DLGAP1, DLX3, DLX5, DMD, DMGDH, DMRT2, DNAJB4, DNAJC12, DNAJC6, DNER, DNM1, DNMBP, DOCK10, DOK3, DOLPP1, DPEP1, DPM3, DPP3, DPP4, DPYSL3, DPYSL4, DRAM1, DRC10, DRC3, DSTN, DTNB, DTWD1, DTX1, DUSP1, DUSP2, DUSP23, DUSP6, DXO, DYNC1I1, DYRK2, DZIP1L, E2F7, EBF1, EBF4, EBP, ECEL1, ECM2, ECT2, EDA, EDA2R, EDEM2, EDN1, EDNRA, EDNRB, EEIG1, EEPD1, EFCAB11, EFEMP1, EFHC1, EFNB1, EGFL6, EGFL7, EGLN1, EGR2, EHHADH, EIF4A2, EIF4EBP1, EIF4EBP3, ELAPOR2, ELF1, ELFN1, ELL, ELMO3, ELN, ELOVL3, ELOVL5, ELOVL6, EML2, EML6, EMP1, ENAH, ENDOD1, ENO1, ENO2, ENOX1, ENOX2, ENPP1, ENPP2, ENPP4, ENPP5, EPB41, EPHA2, EPHB1, EPHB2, EPHB3, EPHB4, EPHB6, EPN2, EPS8, EPS8L1, EPS8L2, EPSTI1, ERAP2, ERG, ERG28, ERN1, ERRFI1, ERV3-1, ESPL1, ESRRA, ETFA, ETFB, ETV1, ETV2, EVA1A, EYA2, EYA4, EZH1, FABP3, FABP4, FABP5, FADS1, FADS2, FADS3, FAHD2B, FAIM, FAIM2, FAM107A, FAM107B, FAM110B, FAM149A, FAM162A, FAM167A, FAM171A2, FAM174B, FAM20A, FAM217B, FAM227A, FAM227B, FAM228A, FAM229A, FAM241A, FAM89A, FANCC, FANCD2, FANK1, FASN, FASTKD1, FASTKD5, FAT4, FBLN7, FBN1, FBN2, FBXL3, FBXO25, FBXO36, FBXO4, FBXO44, FBXO5, FER1L6, FES, FEZ2, FGD4, FGD6, FGF18, FGF2, FGF9, FH, FHL2, FHOD1, FHOD3, FIBIN, FITM2, FJX1, FKBP5, FLNC, FLRT1, FLRT2, FLRT3, FLVCR2, FMC1, FMN1, FMNL1, FMNL2, FMO2, FMO4, FMO5, FNDC1, FOS, FOXD1, FOXN2, FOXO1, FOXO3B, FOXO4, FOXP1, FOXQ1, FPR1, FRAS1, FRMD4A, FRMD4B, FRMPD1, FRMPD4, FRY, FRZB, FTCDNL1, FUT8, FZD2, FZD4, FZD5, FZD7, G0S2, GAB2, GABPB2, GABRA5, GABRE, GADD45G, GALNT11, GALNT12, GALNT13, GALNT15, GALNT17, GALNT18, GAPDH, GARS1, GAS1, GAS2L3, GAS7, GASK1A, GATA6, GCAT, GCHFR, GCLC, GCNT1, GCSH, GDF10, GDF15, GDF6, GDNF, GDPD3, GEM, GFPT2, GFRA1, GGT5, GHR, GJA1, GJC2, GJD3, GK, GLA, GLDN, GLI1, GLI3, GLT8D2, GLUD2, GLUL, GM2A, GNAO1, GNB3, GNG2, GNPTAB, GOLGA8A, GOLGA8R, GPAM, GPAT2, GPATCH4, GPC2, GPC4, GPC6, GPD1, GPD1L, GPD2, GPR146, GPR150, GPR157, GPR158, GPR161, GPR63, GPSM3, GPT2, GPX3, GPX8, GRAMD2B, GREB1L, GRHL1, GRIA3, GRIK2, GRIN2D, GRK3, GRK5, GRPEL2, GSDMB, GSG1, GSN, GSTM3, GSTM4, GTF2IRD2B, GTPBP2, GTSE1, GXYLT2, GYG1, GYG2, GYPE, H1-0, H2AC11, H2AC6, H2AC7, H2AJ, H2BC12, H2BC4, H2BC5, H4C12, H4C8, HACD1, HACD2, HACD4, HADH, HAGHL, HAPLN3, HAS2, HASPIN, HAUS7, HAVCR2, HBEGF, HCAR1, HCLS1, HDAC5, HEG1, HERC3, HERPUD1, HES1, HEYL, HGF, HHAT, HIF1A, HIGD1A, HILPDA, HINT3, HIPK2, HIRIP3, HIVEP2, HIVEP3, HLA-DMA, HMBOX1, HMCN1, HMGCS1, HMGN3, HMMR, HMOX1, HMOX2, HNMT, HOMER1, HOMER2, HOXA1, HOXA3, HOXB3, HOXC13, HOXC4, HOXC5, HPDL, HPS5, HPSE, HR, HRCT1, HRH1, HS3ST1, HS3ST2, HS3ST3B1, HSD11B1, HSD17B4, HSD17B6, HSD17B7, HSD17B8, HSPA13, HSPA2, HSPB1, HSPB2, HSPB6, HSPB7, HTR2A, HTRA3, HUNK, HYI, IARS1, ICAM2, ID2, IDH2, IDI1, IER3, IER5L, IFI27L1, IFI35, IFI44L, IFIH1, IFRD1, IFT22, IFT88, IGF1, IGF1R, IGF2, IGFBP2, IGSF3, IKBKE, IKZF2, IL11, IL15RA, IL16, IL17RC, IL17RE, IL1R1, IL1RAP, IL20RB, IL21R, IL33, IL33R, IL36R, IL4R, IL6, IL6R, IL7, INA, INAFM2, ING2, INHBB, INHBE, INMT, INPP4B, INSYN2A, INSYN2B, INTS10, IPMK, IQCN, IQGAP3, IRAG1, IRAK1BP1, IRAK2, IRAK3, IRF1, IRF7, IRS2, ISG15, ISG20, ISM1, ISYNA1, ITGA11, ITGA4, ITGA6, ITGA7, ITGB3BP, ITGB4, ITIH3, ITIH5, ITPK1, ITPR1, ITSN1, JADE1, JAG1, JAK2, JAM2, JMY, JPH2, JUNB, KALRN, KANK2, KANSL1L, KAZALD1, KAZN, KCNC3, KCND1, KCND2, KCND3, KCNE3, KCNE4, KCNG1, KCNH1, KCNIP3, KCNJ15, KCNK15, KCNK2, KCNK3, KCNK6, KCNMA1, KCNMB4, KCNS2, KCTD10, KCTD16, KDM3A, KDM5B, KDM6B, KIAA0040, KIAA0586, KIAA1217, KIAA1549, KIAA1549L, KIAA1586, KIAA1958, KIF13B, KIF18B, KIF20A, KIF20B, KIF21A, KIF23, KIF26B, KIF27, KIF2C, KIF7, KIFC1, KIFC3, KIRREL3, KIT, KLB, KLC4, KLF10, KLF11, KLF13, KLF15, KLF4, KLF6, KLHDC7B, KLHL17, KLHL26, KLHL5, KRT18, KRT7, KRT8, KRT81, KSR1, L2HGDH, LACC1, LAMA1, LAMA3, LAMB1, LAMB2, LANCL2, LARP6, LASP1, LBH, LBP, LCNL1, LDB3, LDHD, LEP, LGALS12, LGI2, LGI4, LGR4, LIF, LIMA1, LIMS1, LIN52, LIN7A, LIN7B, LIPC, LIPE, LIPG, LIPM, LMNB1, LMO3, LMO4, LMO7, LMOD1, LNPEP, LOC102724428, LONP1, LOXL2, LOXL3, LPCAT2, LPCAT3, LPIN1, LPL, LRCH2, LRP1, LRP8, LRRC15, LRRC17, LRRC32, LRRC34, LRRC37A3, LRRC4, LRRC51, LRRC73, LRRC75B, LRRC8B, LRRCC1, LRRN3, LSP1, LTB4R2, LTBP2, LURAP1, LURAP1L, LXN, LY6G5C, LYVE1, LZTFL1, LZTS1, MACIR, MAF, MAGED2, MAIP1, MAMDC4, MANSC1, MAOA, MAOB, MAP1B, MAP1LC3C, MAP2, MAP2K6, MAP3K1, MAP3K5, MAP3K8, MAP7D3, MAPK11, MAPK13, MAPK7, MAPK8IP1, MARCHF3, MARK1, MARS1, MASP1, MAST4, MB21D2, MBOAT7, MBTD1, MCAM, MCCC1, MCF2L, MCM7, MCTP1, MDK, ME3, MEF2C, MEGF6, MEOX2, MEST, METRNL, MFAP2, MFAP4, MGLL, MGST1, MICAL2, MICU3, MINAR1, MINDY1, MITF, MKI67, MKX, MLKL, MLPH, MLXIPL, MMAB, MMP11, MMP14, MMP15, MMP16, MMP2, MMP24, MMP3, MMS22L, MN1, MNMIP1, MOB3B, MOCOS, MORF4L2, MOV10L1, MPC1, MPLKIP, MPP3, MR1, MRAP, MRAS, MRM1, MRPL35, MSANTD3, MSC, MSMO1, MSRB3, MT1A, MT1E, MT1M, MT1X, MT2A, MTARC2, MTERF1, MTERF2, MTHFD1, MTHFD1L, MTHFD2, MTMR10, MTSS1, MTUS1, MTUS2, MUC1, MUSK, MX2, MXI1, MYCBP2, MYL12A, MYL6B, MYL9, MYLK, MYO15A, MYO1B, MYO1F, MYOCD, MYOM1, MYOM2, N4BP2, NAALADL2, NAB1, NALF1, NANOS3, NAPEPLD, NAPRT, NAV1, NAV2, NAV3, NBEA, NBEAL2, NBPF1, NBPF10, NBPF11, NCALD, NCAM2, NCAPG, NCOR2, NDC80, NDNF, NDRG2, NDUFAF4, NEDD4L, NEDD9, NEFH, NEFL, NEFM, NEK11, NEK7, NEMP2, NEURL1B, NEXN, NFASC, NFATC1, NFATC4, NFKBID, NGF, NGFR, NHLRC3, NHSL2, NHSL3, NID1, NID2, NIM1K, NINJ1, NIPAL2, NIPAL3, NKAIN1, NKD1, NKX3-2, NLGN1, NMB, NMI, NOAZFP, NOD1, NOG, NOL12, NOS3, NOVA1, NPAS2, NPIPA5, NPIPB15, NPIPB2, NPM3, NPR1, NPR3, NPY1R, NPY4R2, NR1D1, NR1D2, NR2F1, NR2F2, NR3C1, NR4A1, NRBF2, NRCAM, NREP, NRG1, NRP2, NRROS, NSD2, NSDHL, NSF, NSG1, NT5DC2, NT5DC3, NTM, NTN4, NTNG1, NTRK3, NUAK1, NUBPL, NUDT16, NUDT7, NUSAP1, NXN, NXPH4, NYNRIN, OAF, OAS1, OAS2, OAS3, OBSCN, OCIAD2, OGFOD2, OLAH, OLFM2, OLFML1, OLFML2A, ORC6, OSBPL1A, OSBPL3, OSGIN1, OSMR, OSR2, OSTF1, OTOF, OTUD1, OXCT1, P2RX6, P3H2, P4HA1, P4HA2, P4HA3, PABPC5, PACSIN2, PACSIN3, PAFAH1B3, PAG1, PALLD, PALM, PALM2AKAP2, PALMD, PAMR1, PANK1, PANX2, PAPLN, PAPOLG, PAQR5, PARD3B, PARM1, PARP8, PARPBP, PBK, PC, PCDH1, PCDH12, PCDH7, PCDH9, PCDHAC2, PCDHGB7, PCED1B, PCK1, PCK2, PCMTD1, PCSK2, PCSK5, PCSK6, PCYOX1L, PCYT1A, PCYT2, PDE1B, PDE3B, PDE4C, PDE5A, PDE7B, PDGFA, PDGFRL, PDK1, PDK3, PDK4, PDLIM1, PDLIM5, PDP2, PDZD4, PEAR1, PEBP4, PECR, PEG10, PELI1, PELI2, PEMT, PENK, PER1, PER2, PER3, PET117, PEX11A, PFAS, PFKFB2, PFKFB4, PFKM, PFKP, PGK1, PGM2, PGM2L1, PHF21A, PHGDH, PHLDA2, PHOSPHO2, PHYH, PI16, PIEZO2, PIGN, PIK3R1, PIK3R2, PIK3R3, PILRA, PIM1, PIMREG, PIP4P2, PIP5KL1, PISD, PITPNM3, PITX2, PKD1L2, PKIA, PKM, PKMYT1, PLA2G4A, PLA2G4C, PLAAT3, PLAT, PLAU, PLAUR, PLCXD1, PLEKHA2, PLEKHG1, PLEKHG2, PLEKHG4, PLEKHG6, PLIN1, PLIN2, PLIN4, PLK1, PLK3, PLOD2, PLPP1, PLPP2, PLSCR3, PLXNA1, PLXNA4, PLXND1, PMAIP1, PMEL, PMEPA1, PMS2, PNMA8B, PNPLA2, PNPLA3, PNPO, POC1A, POC5, PODXL2, POLA2, POLN, POLR1F, POPDC2, POSTN, POTEE, POU6F1, PPARG, PPARGC1A, PPARGC1B, PPFIA4, PPL, PPM1B, PPM1K, PPM1L, PPM1N, PPP1R14A, PPP1R36, PPP1R3C, PPP2R1B, PPP2R5A, PRADC1, PRAG1, PRC1, PRDX6, PRELP, PREX1, PREX2, PRICKLE1, PRKAG2, PRKAR2B, PRKCH, PRKD1, PRKG1, PRKG2, PRL, PROB1, PROCR, PROK1, PROSER2, PRPH2, PRR15, PRR19, PRR29, PRRG1, PRRT3, PRSS12, PRSS27, PRSS53, PRTFDC1, PRTG, PRUNE2, PRX, PRXL2A, PSAT1, PSD, PSD3, PSG4, PSIP1, PSRC1, PTER, PTGDR, PTGER3, PTGES, PTGFRN, PTGIS, PTGS2, PTH1R, PTK2B, PTK7, PTP4A1, PTPDC1, PTPN13, PTPN18, PTPRE, PTPRF, PTPRG, PTPRH, PTPRN, PTPRN2, PTRH1, PTS, PTTG1, PTTG1IP, PURG, PUS7L, PVR, PXK, PXMP4, PYCR1, QPCTL, QPRT, RAB11FIP4, RAB27A, RAB33A, RAB33B, RAB36, RAB3B, RAB42, RAB43, RAB4B, RAC3, RACGAP1, RAD54L, RAET1G, RAI14, RAI2, RAMP2, RAPGEFL1, RARA, RARB, RARRES1, RARRES2, RASD1, RASD2, RASGRP1, RASGRP2, RASL10B, RASL11A, RASL11B, RASSF4, RASSF5, RBM14-RBM4, RBM47, RBMXL1, RBP4, RBPMS, RBPMS2, RCC2, RDH10, REEP2, REEP6, RELB, RELL1, REN, RENBP, REPS2, RETREG1, REV3L, REXO5, RFLNB, RFTN1, RGCC, RGS11, RGS2, RHBDD2, RHCE, RHCG, RHOBTB2, RHOF, RHOJ, RHOU, RHPN2, RILP, RIMS1, RIMS3, RIN3, RIPK3, RNASEK, RNF122, RNF144B, RNF152, RNF157, RNF180, RNF2, RNF212, RNF24, ROBO1, ROCK2, ROGDI, ROM1, ROR1, RORA, RPS6KA1, RPS6KA6, RRAGB, RRAS, RRM2, RRP15, RRS1, RSPH9, RTN4RL1, RTN4RL2, RTP4, RUNX1, RUNX1T1, RUNX2, RWDD2A, RWDD4, RXRA, S100A10, S1PR1, SAA1, SACK1D, SACK1G, SALL2, SALL4, SAMD14, SAMHD1, SASH1, SAT1, SAXO4, SAXO6, SBSN, SBSPON, SCAI, SCAMP5, SCARA5, SCARF1, SCFD2, SCG2, SCMH1, SCN8A, SCRG1, SDC4, SDHAF4, SEC14L2, SEL1L3, SELENBP1, SELENOP, SEMA3C, SEMA3D, SEMA4D, SEMA5A, SEPTIN11, SEPTIN5, SEPTIN6, SERAC1, SERP2, SERPINB9, SERPINE1, SERPINE2, SERPINF1, SESN2, SFR1, SFRP1, SFRP2, SFRP4, SFXN2, SGCD, SGK1, SGO2, SGPL1, SH2B2, SH2B3, SH2D4A, SH3D19, SH3TC1, SHANK1, SHANK2, SHB, SHC1, SHC2, SHC3, SHCBP1, SHISAL1, SHMT1, SHMT2, SHROOM3, SIAH2, SIDT2, SIGMAR1, SIK2, SIPA1L2, SIX1, SIX4, SKP2, SLC12A2, SLC12A8, SLC13A3, SLC16A3, SLC16A4, SLC16A7, SLC17A5, SLC17A7, SLC19A2, SLC19A3, SLC1A3, SLC1A4, SLC1A5, SLC22A15, SLC22A3, SLC24A3, SLC25A1, SLC25A12, SLC25A14, SLC25A16, SLC25A28, SLC25A33, SLC25A35, SLC25A46, SLC25A51, SLC26A11, SLC27A3, SLC27A5, SLC29A1, SLC29A4, SLC2A3, SLC2A4, SLC2A4RG, SLC2A5, SLC2A6, SLC2A9, SLC35D1, SLC35E4, SLC35F5, SLC37A1, SLC37A2, SLC38A4, SLC38A5, SLC39A10, SLC39A14, SLC3A2, SLC40A1, SLC43A2, SLC43A3, SLC44A2, SLC45A1, SLC45A4, SLC4A11, SLC4A3, SLC4A8, SLC6A8, SLC6A9, SLC7A1, SLC7A11, SLC7A5, SLC7A7, SLC7A8, SLC9A7, SLC9A9, SLC9B1, SLCO2A1, SLIT2, SLIT3, SMAD6, SMAGP, SMARCD2, SMARCD3, SMIM10, SMIM10L2B, SMIM29, SMIM43, SMO, SMOC1, SMOC2, SMOX, SMPDL3A, SMURF2, SMYD4, SNAPC1, SNRK, SNX10, SNX18, SNX9, SOCS1, SOCS3, SOCS5, SORBS1, SORBS2, SORCS2, SORT1, SOX13, SOX5, SOX9, SP110, SP4, SPAG4, SPAG5, SPATS2L, SPC24, SPDL1, SPEF2, SPINT2, SPOCD1, SPOCK2, SPON1, SPRN, SPRY4, SPTLC3, SRD5A3, SRGAP1, SRGN, SRPX, SS18L2, SSH2, SSH3, SST, ST3GAL4, ST3GAL5, ST3GAL6, ST6GALNAC3, STAB1, STAC, STAC3, STAG3, STAMBPL1, STAR, STARD10, STARD13, STARD8, STC2, STING1, STK17A, STK17B, STK3, STK32B, STK39, STMN3, STOM, STON1, STX11, STXBP6, SUCLG1, SUGCT, SUN2, SUOX, SUSD3, SUSD5, SUV39H1, SVEP1, SVIL, SYBU, SYDE2, SYN1, SYN2, SYNDIG1, SYNE1, SYNE2, SYNE3, SYNGR1, SYNJ2, SYNM, SYNPO, SYNPO2, SYP, SYPL2, SYT12, SYT15, SYT15B, SYTL3, SYTL4, TACC1, TACC2, TACSTD2, TAF5, TAF9B, TAGLN, TANGO6, TARS1, TARS2, TBL1X, TBX18, TBX19, TBX2, TBX5, TBXAS1, TCAF2, TCAIM, TCEA1, TCEAL1, TCEAL3, TCEAL4, TCEAL7, TCF19, TCF21, TCP11L2, TCTA, TDRKH, TEF, TENM2, TENT5B, TET1, TET2, TET3, TEX2, TEX30, TFPI2, TGFB1, TGFB2, TGFBR1, TGM1, THAP2, THAP5, THBD, THBS2, THBS4, THEM6, THSD4, TIAM1, TIGD7, TIMP3, TIMP4, TJP2, TK1, TLCD2, TLCD3A, TLE2, TLE6, TLL1, TLL2, TLN2, TLR3, TLR4, TM7SF2, TMBIM1, TMC4, TMEM100, TMEM102, TMEM107, TMEM117, TMEM119, TMEM120A, TMEM121, TMEM131L, TMEM132A, TMEM132B, TMEM132C, TMEM150C, TMEM158, TMEM164, TMEM170B, TMEM171, TMEM176B, TMEM192, TMEM229B, TMEM240, TMEM25, TMEM253, TMEM255A, TMEM267, TMEM268, TMEM37, TMEM38B, TMEM45A, TMEM53, TMEM59L, TMEM62, TMEM63A, TMEM64, TMEM86A, TMEM88, TMEM91, TMEM92, TMEM97, TMT1A, TMTC1, TNC, TNFAIP2, TNFAIP6, TNFAIP8, TNFRSF10D, TNFRSF12A, TNFRSF25, TNFSF10, TNFSF13, TNFSF4, TNFSF9, TNIK, TNMD, TNNT3, TNS2, TNS4, TNXB, TOB1, TOMM40L, TOP2A, TP53INP2, TPBG, TPD52L1, TPI1, TPRG1, TPST1, TPX2, TRAK2, TRARG1, TRERF1, TRH, TRHDE, TRIB1, TRIB2, TRIB3, TRIM35, TRIM39, TRIM52, TRIM67, TRIM7, TRIP13, TRMT10A, TRNP1, TRO, TROAP, TRPC6, TRPM4, TRPS1, TRPV2, TRPV3, TSC22D3, TSHZ2, TSHZ3, TSPAN11, TSPAN12, TSPAN14, TSPAN15, TSPAN2, TSPAN5, TTC7A, TTF2, TTPAL, TTYH3, TUBA4A, TUBB2B, TUBB3, TUBD1, TUFT1, TULP4, TXNDC5, TYW1B, TYW5, UBAP1L, UBASH3B, UBE2C, UBE2D4, UCHL1, UCN, UGCG, UGDH, ULK1, UNC13A, UNC13B, UNC13D, UNC5B, UNG, USP18, USP33, USP53, USP54, UTRN, UVRAG, VASH2, VAX2, VCL, VCPKMT, VDR, VEGFA, VEGFD, VIPR2, VIT, VKORC1L1, VLDLR, VMO1, VPS13C, VRK1, VSIG10, VSIG10L, VSIR, VSTM4, VWA1, WARS1, WASF3, WDFY2, WDR90, WNT2, WNT2B, WNT3, WNT4, WNT9A, XAF1, XBP1, XG, XPOT, XRCC3, YARS1, YJEFN3, YPEL4, YY2, ZBTB16, ZC3H12D, ZDHHC12, ZDHHC14, ZEB1, ZFHX2, ZFP36, ZFP36L2, ZFPM1, ZFPM2, ZHX2, ZHX3, ZMAT4, ZMYND15, ZNF100, ZNF107, ZNF124, ZNF14, ZNF250, ZNF267, ZNF281, ZNF292, ZNF350, ZNF426, ZNF438, ZNF460, ZNF461, ZNF469, ZNF521, ZNF555, ZNF559, ZNF567, ZNF569, ZNF608, ZNF610, ZNF627, ZNF667, ZNF684, ZNF69, ZNF701, ZNF763, ZNF773, ZNF853, ZNG1E, ZP3, ZSCAN2, ZSCAN31, ZSWIM4, ZSWIM5, ZWINT
